Paper: PMC6627520
Gene lists read by software from the paper's tables and supplementary files (Rummagene). Names were converted to human gene symbols, whatever the organism studied; row order is not kept.

Column: ijms-20-02956.nxml--Gene_Name
Caption: mRNA sequences of certain bovine genes downloaded from the GenBank or from previous publications (**Table 1**)  Genes names, accession numbers, the sequences of primers used in RT-qPCR, and sizes of PCR productsCaspase 3BAXBcl-2SOD-2GDF-9BMP-15MARF1HAS2TNFAIP6PTGS2ATPase6ATPase8ATP5F1EPOLG2p21mTORAKT 1AKT 2AKT 3GADPH
Genes (11): ATP5F1E BAX BCL2 HAS2 MARF1 MT-ATP6 MT-ATP8 POLG2 PTGS2 TCEAL1 TNFAIP6
